Paper: PMC8324351
Source: Rummagene, which extracts columns of genes from supplementary tables. Genes are given as human symbols even where the study used another organism, and not in the table's order.

Column: 6151973.f1.docx-1-Gene
Caption: See Supplementary Tables S1 and S2 in the Supplementary Material. Tested genes among 127 gene panel testing are provided in Table S1, and tested variants in 159 variant testing are provided in Table S2  Click here for additional data file
Genes (11): GSDME MYO15A PCDH15 SLC26A4 MYO7A PJVK OTOF COL11A1 DSPP GJB2 CDH23

Column: 6151973.f1.docx-1-Gene_1
Genes (10): WHRN KCNJ10 SLC26A4 SOX10 TCOF1 GJB3 TMC1 GJB2 USH1G WFS1
